Paper: PMC4116514 (part 7 of 10)
Source: Rummagene, which extracts columns of genes from supplementary tables. Genes are given as human symbols even where the study used another organism, and not in the table's order.

Column: oncotarget-05-3697-s004.xlsx-KSIN_nonhubs-2216_non_Drugsensitivity_Gene_symbol
Genes (2209): AAK1, AARS2, AATF, ABCA1, ABCC1, ABCF1, ABCG2, ABI1, ABI2, ABL1, ABL2, ACACA, ACACB, ACAP2, ACE, ACIN1, ACO1, ACTL6B, ACTN1, ACVR1, ACVR1B, ACVR2A, ACVR2B, ACVRL1, ADAM15, ADAM17, ADAP1, ADCY3, ADD1, ADD2, ADD3, ADI1, ADRB1, ADRB2, AFAP1, AFAP1L2, AFDN, AGAP2, AGGF1, AGO2, AGTR1, AHR, AICDA, AIMP1, AIP, AIRE, AK2, AKAP10, AKAP13, AKAP8, AKAP9, AKIRIN2, AKT1, AKT1S1, ALDH5A1, ALOX5, ALYREF, AMOT, AMPH, ANAPC1, ANAPC4, ANAPC7, ANKLE2, ANKRD1, ANKRD17, ANKRD2, ANKRD28, ANKS1A, ANP32A, ANXA11, ANXA6, AP2B1, AP2M1, APBB1, APLF, APLP2, APOBEC3G, APP, APPL1, APTX, AQP1, AQP2, AQP4, AQP5, AQP9, AR, ARAF, ARAP1, ARFGAP2, ARFGEF1, ARFIP1, ARFIP2, ARHGAP19, ARHGAP20, ARHGAP22, ARHGAP24, ARHGAP33, ARHGAP35, ARHGAP5, ARHGDIA, ARHGDIB, ARHGEF1, ARHGEF2, ARHGEF4, ARID3A, ARID4A, ARIH2, ARPC1B, ARPC5, ARRB1, ARRB2, ARRDC4, ASAP2, ASAP3, ASCC1, ASCC3, ASF1A, ASF1B, ASIC1, ATF1, ATF2, ATF4, ATF6, ATF7, ATM, ATN1, ATP1A1, ATP2A2, ATP2B4, ATP5MF, ATR, ATRIP, ATXN1, ATXN10, ATXN2L, ATXN3, AURKA, AURKB, AURKC, AVEN, AVPR2, AXIN1, AXL, BACC1, BACE1, BACH2, BAD, BAG2, BAG3, BAG6, BAIAP2, BANF1, BARD1, BARX1, BAZ1B, BAZ2A, BBC3, BCAM, BCAR1, BCL10, BCL11A, BCL2, BCL2L11, BCL2L12, BCL3, BCL6, BCLAF1, BCR, BDKRB2, BECN1, BFAR, BIK, BIRC5, BLK, BLM, BLNK, BLVRA, BMAL1, BMF, BMI1, BMPR1A, BMPR1B, BMPR2, BMX, BNC1, BOD1L1, BORA, BPNT1, BRD2, BRD4, BRD9, BRSK1, BRSK2, BTG1, BTK, BUB1, BUB1B, BUB3, C1R, C1orf198, C5AR1, C9orf40, CA5B, CA9, CABLES1, CABYR, CACNA1C, CACNA1H, CACNB2, CAD, CALD1, CALU, CAMK1, CAMK1D, CAMK1G, CAMK2A, CAMK2B, CAMK2D, CAMK2G, CAMKK1, CAMKK2, CAMSAP1, CANX, CAPN2, CAPZA1, CARD11, CARD9, CARHSP1, CASK, CASP2, CASP3, CASP6, CASP8, CASP9, CASQ2, CASR, CAT, CAV1, CAV2, CBFA2T3, CBL, CBLB, CBLC, CBX1, CBX3, CBX4, CBY1, CC2D1A, CCAR2, CCDC40, CCDC50, CCDC6, CCDC82, CCDC88A, CCM2, CCNA2, CCNB1, CCNE1, CCNH, CCNL2, CCNQ, CCR2, CCR5, CCT2, CD19, CD226, CD247, CD28, CD300LB, CD300LF, CD33, CD3E, CD3G, CD4, CD46, CD5, CD79A, CD79B, CD99L2, CDC16, CDC20, CDC23, CDC25A, CDC25B, CDC25C, CDC27, CDC34, CDC37, CDC42, CDC42BPA, CDC5L, CDC6, CDC7, CDCA5, CDCA7, CDCA7L, CDCA8, CDCP1, CDH2, CDH5, CDK1, CDK11B, CDK16, CDK19, CDK2, CDK2AP1, CDK3, CDK5, CDK5R1, CDK8, CDK9, CDKL3, CDKL5, CDKN1A, CDKN1B, CDKN2D, CDT1, CDX2, CEBPA, CEBPB, CELF1, CENPA, CENPE, CENPF, CENPU, CEP250, CEP43, CEP55, CERK, CERT1, CETN2, CFL1, CFL2, CFLAR, CFTR, CHAF1B, CHAT, CHD4, CHD7, CHEK1, CHEK2, CHGB, CHN2, CHRM2, CHRNA7, CHTF18, CHUK, CIAO1, CIC, CIITA, CILK1, CIT, CITED1, CKAP2, CKM, CLASP2, CLASRP, CLCN3, CLDN4, CLDN7, CLIC1, CLIC5, CLIP1, CLK1, CLK2, CLK3, CLK4, CLOCK, CLSPN, CLTB, CLTC, CNN2, CNN3, CNOT12, CNOT2, CNOT6, CNTROB, COL17A1, COP1, COPS6, CORO1B, CORO1C, CORO7, CPAP, CPSF3, CRAT, CREB1, CREBBP, CRHR1, CRIP2, CRK, CRKL, CRMP1, CRTC2, CRY1, CRYAB, CSAG2, CSDC2, CSDE1, CSF2RB, CSK, CSNK1A1, CSNK1A1L, CSNK1D, CSNK1E, CSNK1G1, CSNK1G2, CSNK1G3, CSNK2A1, CSNK2A2, CSNK2B, CSRP1, CSRP3, CSTF2T, CTBP1, CTDP1, CTLA4, CTNND1, CTPS1, CTPS2, CTTN, CTTNBP2NL, CUEDC2, CUL5, CUX1, CXXC1, CYBA, CYLD, CYP17A1, CYP19A1, CYP3A4, CYTH2, DAB2, DAB2IP, DACT1, DAP, DAP3, DAPK1, DAPK2, DAPK3, DAPP1, DAXX, DAZAP1, DBF4, DBNL, DCK, DCLK1, DCLK2, DCLRE1B, DCLRE1C, DCP1A, DCTN1, DCX, DDB1, DDI2, DDIT3, DDR1, DDR2, DDX19B, DDX20, DDX25, DDX39A, DDX3X, DDX4, DDX5, DDX6, DEPTOR, DES, DGCR8, DGKA, DGKD, DHX32, DHX38, DIAPH2, DIAPH3, DLC1, DLG1, DLG2, DLG4, DLGAP5, DMAP1, DMPK, DMTN, DNAJB2, DNAJC5, DNM1, DNM1L, DNM2, DNMT1, DNMT3A, DOCK7, DOK1, DPF2, DPYSL2, DPYSL3, DRG1, DROSHA, DSN1, DSP, DTL, DTNB, DTX1, DUOX1, DUSP1, DUSP16, DUSP5, DUT, DVL2, DYNLL1, DYRK1A, DYRK1B, DYRK2, DYRK3, DYRK4, E2F1, E2F3, EBF4, ECE1, ECSIT, ECT2, EDC3, EDF1, EEA1, EEF1A1, EEF1D, EEF2, EEF2K, EFHD2, EGLN2, EIF2A, EIF2AK1, EIF2AK2, EIF2AK3, EIF2AK4, EIF2B1, EIF2B5, EIF2S1, EIF2S2, EIF2S3, EIF3F, EIF4A2, EIF4A3, EIF4B, EIF4E, EIF4EBP1, EIF4ENIF1, EIF4G1, EIF4G3, EIF4H, EIF5, EIF6, ELAVL1, ELF3, ELF4, ELK1, ELL, ELL3, ELMO1, EMD, EML3, ENG, ENO1, ENOX2, EP300, EP400, EPAS1, EPB41, EPB41L3, EPHA2, EPHA3, EPHB1, EPHB2, EPHB3, EPOR, EPRS1, ERAL1, ERCC3, ERCC6, ERCC6L, ERF, ESPL1, ESR1, ESR2, ETF1, ETS1, ETS2, ETV1, ETV5, ETV6, EVX1, EWSR1, EXOC7, EXOSC3, EXOSC5, EXOSC7, EYA2, EYA3, EZH1, EZR, F11R, F3, F5, FAAP24, FABP4, FADD, FAF1, FAM110A, FAM110D, FAM168B, FANCA, FANCD2, FANCE, FANCI, FARS2, FARSA, FASTK, FBL, FBP1, FBXO3, FBXO31, FBXO4, FBXO43, FBXO5, FCGR2A, FCGR2B, FCGR2C, FCRL3, FER, FES, FEV, FGA, FGF2, FGFR1, FGFR4, FGR, FHIT, FHL1, FHL2, FHOD1, FIP1L1, FLII, FLNA, FLNC, FLOT1, FLOT2, FLT1, FLT4, FMR1, FOS, FOSB, FOSL1, FOXA2, FOXC1, FOXF1, FOXG1, FOXK2, FOXL2, FOXM1, FOXN2, FOXN3, FOXO1, FOXO3, FOXO4, FPR1, FRAT1, FRK, FSCN1, FUBP1, FURIN, FUS, FXR1, FXYD1, FYB1, FYN, FZR1, G3BP1, G6PD, GAB1, GAB2, GABPA, GAD1, GADD45A, GADD45GIP1, GAPDH, GAS7, GATA1, GATA2, GATA3, GATA4, GATA6, GATAD2A, GBF1, GCM1, GCNA, GCSAM, GDI2, GEM, GEMIN2, GEMIN7, GFAP, GFPT1, GGA1, GHR, GHRL, GIGYF2, GINS2, GIT1, GIT2, GJA1, GLI1, GLI3, GLO1, GLRB, GMEB1, GMFB, GMNN, GMPS, GNA12, GNA13, GNAI2, GNAZ, GORASP2, GPBP1, GPBP1L1, GPD1L, GPI, GPM6A, GPS1, GPSM2, GPX1, GRB10, GRB2, GRB7, GRHL1, GRIA1, GRIN1, GRIN2A, GRIN2B, GRK1, GRK2, GRK3, GRK4, GRK5, GRK6, GRK7, GSK3A, GSK3B, GSN, GSTA4, GSTP1, GTF2A1, GTF2B, GTF2E1, GTF2F1, GTF2I, GTF2IRD2, GTF3C3, GTSE1, GUCY1B1, GYS1, H1-1, H1-2, H1-4, H1-5, H2AC13, H2AX, H2BC3, H3-3A, H3C1, HABP4, HADHB, HAS2, HASPIN, HAVCR2, HBP1, HCK, HCLS1, HCN4, HCRTR1, HDAC1, HDAC2, HDAC3, HDAC4, HDAC5, HDAC6, HDAC7, HDAC8, HDAC9, HDLBP, HES1, HES6, HHEX, HIF1A, HIPK1, HIPK2, HIPK4, HIRA, HIRIP3, HJURP, HLA-A, HLA-B, HLCS, HMG20B, HMGA1, HMGN1, HMGN3, HMOX1, HNF1A, HNF4A, HNRNPA1, HNRNPC, HNRNPH1, HNRNPH2, HNRNPH3, HNRNPK, HNRNPL, HNRNPU, HNRNPUL1, HOXB7, HPCA, HRH1, HSD17B10, HSF1, HSFX1, HSFY1, HSP90AA1, HSP90AB1, HSPA1L, HSPA2, HSPA8, HSPA9, HSPB1, HSPB6, HSPB8, HTRA2, HTT, HUWE1, HVCN1, IBTK, ID1, ID2, ID3, ID4, IER3, IFI16, IFI27, IFNAR1, IGF1R, IGF2R, IGFBP3, IKBKB, IKBKE, IKBKG, IKZF1, IL10RA, IL16, IL2RA, IL2RB, IL6ST, ILF3, ILK, ILRUN, IMPDH2, INCA1, INCENP, ING1, INO80E, INSR, IP6K2, IQGAP1, IRAK1, IRAK3, IRAK4, IREB2, IRF3, IRF5, IRF7, IRS1, ITCH, ITGA4, ITGB1BP1, ITGB2, ITGB3BP, ITGB4, ITGB5, ITGB7, ITK, ITPKA, ITPR1, JADE1, JAK1, JAK3, JDP2, JUNB, JUND, JUP, KARS1, KAT5, KAT7, KATNA1, KCNA3, KCNA4, KCNA5, KCNAB2, KCNB1, KCNC4, KCND2, KCNE3, KCNH2, KCNIP1, KCNIP2, KCNIP3, KCNIP4, KCNJ1, KCNJ13, KCNJ2, KCNJ3, KCNJ4, KCNK3, KCNK9, KCNMA1, KCNN2, KCNQ1, KDELR1, KDM2A, KDM4C, KDM5D, KHDRBS1, KHDRBS2, KHSRP, KIF22, KIF23, KIF2C, KIR3DL1, KIT, KIZ, KLC1, KLC2, KLF5, KLHL25, KMT2A, KMT2B, KNL1, KPNA2, KRT18, KRT19, KRT20, KSR1, KSR2, L1CAM, LARP1, LARP6, LAS1L, LASP1, LAT, LAT2, LATS1, LATS2, LCK, LCP1, LCP2, LDOC1, LEF1, LGALS3, LIFR, LIG1, LIG3, LIG4, LIMA1, LIMK1, LIMK2, LIPE, LMNB1, LMNB2, LMTK2, LRCH3, LRP1, LRP6, LRRC4C, LRRFIP1, LRRK1, LRRK2, LRWD1, LSP1, LSR, LTB4R, LTB4R2, LUC7L2, LUZP1, LY96, LYL1, LYN, LYPLAL1, LZTFL1, LZTS1, MACF1, MAD1L1, MAF1, MAFA, MAGEA11, MAGEA12, MAGEA2B, MAGEA6, MAGEA9, MAGEB6, MAGED1, MAK, MAOA, MAP1LC3A, MAP2, MAP2K1, MAP2K2, MAP2K3, MAP2K4, MAP2K5, MAP2K6, MAP2K7, MAP3K10, MAP3K11, MAP3K12, MAP3K13, MAP3K14, MAP3K19, MAP3K20, MAP3K3, MAP3K5, MAP3K6, MAP3K7, MAP3K7CL, MAP3K8, MAP4K1, MAP4K2, MAP4K3, MAP4K5, MAP9, MAPK10, MAPK11, MAPK12, MAPK13, MAPK14, MAPK15, MAPK3, MAPK6, MAPK7, MAPK8, MAPK8IP1, MAPK8IP3, MAPK9, MAPKAP1, MAPKAPK2, MAPKAPK3, MAPKAPK5, MAPRE3, MAPT, MARCKS, MARCKSL1, MARK2, MARK3, MARK4, MAST1, MAST2, MATK, MATR3, MAX, MAZ, MBD3, MBD4, MBNL1, MBNL3, MBP, MC4R, MCM2, MCM3, MCM4, MCM5, MCM7, MCOLN1, MCTS1, MDC1, MDFI, MDM4, MED1, MED28, MEF2A, MEF2D, MELK, MEN1, MEOX1, METTL1, METTL3, MFN1, MFN2, MICALL1, MIEF1, MIS18BP1, MISP, MITF, MKI67, MKNK1, MKNK2, MLF2, MLX, MME, MMP14, MMP2, MOB1A, MOB1B, MOK, MORF4L1, MOS, MPZL1, MRE11, MRPL18, MRPS18B, MRTFA, MSANTD2, MSN, MSX2, MTA1, MTA2, MTCP1, MTF2, MTHFD1L, MTOR, MUC1, MXD1, MYB, MYBBP1A, MYBL1, MYBL2, MYBPC3, MYEF2, MYF5, MYF6, MYH10, MYH2, MYH9, MYL12B, MYL9, MYLK, MYLK2, MYO3A, MYOD1, MYOM2, MYRF, NAA16, NABP1, NABP2, NACA, NACC2, NANOS1, NAP1L1, NASP, NBN, NCALD, NCAPG, NCAPH, NCBP1, NCBP2, NCF1, NCF2, NCF4, NCK1, NCOA1, NCOA3, NCOA4, NCOA6, NCOR1, NCOR2, NCSTN, NDC80, NDE1, NDEL1, NDFIP2, NDRG1, NDRG2, NDUFA13, NDUFB2, NDUFB4, NDUFS4, NEDD1, NEDD4L, NEFH, NEFL, NEIL2, NEK1, NEK10, NEK11, NEK2, NEK3, NEK4, NEK6, NEK7, NEK8, NEK9, NELFA, NELFB, NEUROD1, NEUROD4, NFAT5, NFATC1, NFATC3, NFATC4, NFKB1, NFKB2, NFKBIA, NFKBIB, NGFR, NHEJ1, NHERF1, NIBAN1, NIFK, NIM1K, NINL, NIPBL, NKX3-1, NLK, NMI, NMNAT1, NMRAL1, NMT1, NNT, NOB1, NOC2L, NOC4L, NOL7, NOS2, NOS3, NOSIP, NOX5, NOXA1, NPAT, NPHS1, NPM1, NPR1, NPR2, NR0B2, NR1D1, NR1H3, NR1H4, NR1I2, NR1I3, NR2F6, NR3C1, NR4A1, NR5A1, NR5A2, NRBP1, NRBP2, NREP, NRIP2, NRXN1, NSF, NSUN2, NTRK1, NTRK2, NTRK3, NUAK1, NUAK2, NUCKS1, NUCLEOLIN, NUDC, NUDT3, NUDT4, NUFIP2, NUMA1, NUMB, NUP107, NUP133, NUP153, NUP214, NUP35, NUP50, NUP62, NUP98, NUSAP1, NXF3, OAS1, OCLN, OLIG3, ONECUT1, OPRD1, OPRM1, OPTN, ORAI1, ORC1, ORC4, OSBP, OTUD7B, OXSR1, PA2G4, PABIR1, PACS1, PAGE4, PAH, PAICS, PAK1, PAK2, PAK4, PAK6, PALLD, PARD3, PARK7, PARN, PARP10, PASK, PATL1, PAX3, PAXBP1, PBK, PBX2, PCBD1, PCBP1, PCBP2, PCBP3, PCGF6, PCM1, PCNA, PCNT, PDC, PDCD10, PDCD2, PDCD4, PDCD5, PDCL, PDE10A, PDE11A, PDE3A, PDE3B, PDE4A, PDE4B, PDE4C, PDE4D, PDE5A, PDE6G, PDGFRB, PDHA1, PDHA2, PDIA6, PDIK1L, PDK1, PDK2, PDK3, PDK4, PDLIM5, PDPK1, PDS5A, PDS5B, PDX1, PEA15, PEBP1, PECAM1, PELI1, PELI2, PELP1, PER1, PER2, PER3, PFDN5, PFKFB2, PFKFB3, PFN1, PGAM1, PGM1, PGR, PHAX, PHB1, PHB2, PHF14, PHF20, PHF6, PHLDA2, PHLPP1, PHOX2A, PI4KB, PIAS1, PIK3AP1, PIK3C3, PIK3R4, PIKFYVE, PIM2, PIM3, PIN1, PIN4, PINK1, PINX1, PIP4K2A, PIP4K2B, PIP5K1B, PIP5K1C, PIR, PITPNA, PITPNM1, PITX1, PJA2, PKD1, PKD2, PKM, PKMYT1, PKN1, PKN2, PKN3, PKNOX1, PLA2G4A, PLAU, PLCB1, PLCB3, PLCD4, PLCG1, PLCG2, PLD1, PLD2, PLEK, PLEKHA4, PLEKHG6, PLG, PLK1, PLK2, PLK3, PLK4, PLN, PLSCR1, PLSCR3, PLXNB1, PMAIP1, PMF1, PML, PNCK, PNMA1, POGZ, POLD3, POLD4, POLDIP3, POLH, POLK, POLL, POLR1C, POLR2A, POLR3D, POLR3K, POP7, POU2F1, POU3F2, POU5F1, POU6F1, PPARA, PPARG, PPARGC1A, PPIE, PPP1CA, PPP1CC, PPP1R12A, PPP1R12B, PPP1R12C, PPP1R13L, PPP1R14A, PPP1R14B, PPP1R14C, PPP1R14D, PPP1R1A, PPP1R1B, PPP1R1C, PPP1R2, PPP1R35, PPP1R3A, PPP1R3C, PPP1R8, PPP1R9A, PPP2CA, PPP2R1A, PPP2R1B, PPP2R5A, PPP2R5C, PPP2R5D, PPP5C, PQBP1, PRC1, PRDM1, PRDM10, PRDX1, PRDX5, PRDX6, PRH1, PRH2, PRIM2, PRKAA1, PRKAA2, PRKAB1, PRKACA, PRKACB, PRKAG3, PRKAR2B, PRKCA, PRKCB, PRKCD, PRKCE, PRKCG, PRKCH, PRKCI, PRKCQ, PRKCZ, PRKD1, PRKD2, PRKD3, PRKDC, PRKG1, PRKG2, PRKN, PRKX, PRMT1, PRMT5, PRMT6, PRMT8, PRNP, PROM1, PRP4K, PRPF3, PRPF31, PRPF8, PRRC2A, PSEN1, PSEN2, PSIP1, PSMA6, PSMA7, PSMA8, PSMC2, PSMC3, PSMC5, PSPC1, PTBP1, PTGES3, PTGIR, PTHLH, PTK2, PTK6, PTPN1, PTPN11, PTPN2, PTPN22, PTPN3, PTPN6, PTPN7, PTPRA, PTPRC, PTPRT, PTRH2, PTS, PUM1, PXK, PXN, PYCR1, PYCR2, PYGB, QDPR, QKI, QTRT1, R3HDM2, RAB11A, RAB11FIP2, RAB14, RAB5A, RAB5B, RAB5C, RABEP1, RAC1, RACGAP1, RACK1, RAD1, RAD17, RAD18, RAD23B, RAD51, RAD9A, RAF1, RAG2, RALA, RALB, RALBP1, RALY, RAN, RANBP3, RANGAP1, RAP1A, RAP1B, RAP1GAP, RAP1GAP2, RAPGEF1, RAPGEF2, RARA, RARG, RASGRF1, RASGRP1, RASGRP3, RASSF1, RBBP5, RBBP8, RBBP9, RBFOX2, RBL1, RBL2, RBM10, RBM12, RBM17, RBM19, RBM27, RBM38, RBM4, RBM42, RBM46, RBM8A, RBPMS, RBSN, RCAN1, RCC1, RCHY1, RCSD1, RDX, REL, RELA, RELB, RELL2, REV3L, RFC5, RFWD3, RGCC, RGS10, RGS13, RGS14, RGS16, RGS19, RGS2, RGS7, RHBG, RHOA, RHOB, RHOT1, RHOU, RICTOR, RIF1, RIGI, RIN1, RIOK1, RIPK1, RIPK2, RIPK3, RMI1, RNASEH2C, RND3, RNF11, RNF14, RNF20, RNF4, RNF40, RNF7, RNH1, RNPS1, ROBO1, ROCK1, ROCK2, RORA, RPA1, RPA2, RPA4, RPL11, RPL12, RPL13A, RPLP2, RPRD1B, RPS10, RPS19, RPS20, RPS27, RPS3, RPS6, RPS6KA2, RPS6KA3, RPS6KA4, RPS6KA5, RPS6KA6, RPS6KB1, RPS6KB2, RPS6KL1, RPTOR, RRAD, RRAGC, RRAS, RRM2, RRM2B, RRN3, RSKR, RTN4, RUFY1, RUNX1T1, RUNX2, RUNX3, RUVBL1, RUVBL2, RXRA, RXRG, RYR2, S100A11, S100A9, S1PR1, SAFB2, SAMHD1, SART3, SAT1, SAV1, SCML2, SCN5A, SCP2, SCYL1, SCYL2, SCYL3, SDC2, SEC14L2, SERBP1, SERPINF1, SET, SETDB1, SF1, SF3B1, SF3B2, SF3B4, SFMBT1, SFN, SFPQ, SGK1, SGK2, SGK3, SGO1, SH2B1, SH2B3, SH2D2A, SH3BP2, SH3GL1, SH3GL2, SH3GLB1, SH3PXD2B, SH3RF1, SHC1, SHC3, SHOX, SIAH1, SIAH2, SIGLEC10, SIK1, SIK3, SIRT1, SIRT2, SIVA1, SKAP1, SKI, SKP2, SLAIN2, SLAMF1, SLBP, SLC12A1, SLC12A2, SLC12A3, SLC12A6, SLC25A4, SLC2A4, SLC3A2, SLC4A1, SLC4A1AP, SLC4A4, SLC6A2, SLC6A4, SLC9A1, SLC9A5, SLITRK1, SLN, SLX4, SMAD1, SMAD2, SMAD6, SMAD7, SMAD9, SMARCAD1, SMARCAL1, SMARCC2, SMARCE1, SMC1A, SMC3, SMG1, SMNDC1, SMPD1, SMPX, SMUG1, SMYD2, SNAI1, SNAI2, SNAP23, SNAP25, SNAPIN, SNCA, SNCAIP, SNCB, SND1, SNF8, SNIP1, SNRNP70, SNRPB, SNRPE, SNTA1, SNUPN, SNW1, SOCS3, SOD1, SORBS3, SORL1, SOS1, SOX10, SOX2, SOX9, SP1, SP100, SP140L, SPAG7, SPAG9, SPDL1, SPEG, SPHK1, SPHK2, SPIB, SPN, SPR, SPTAN1, SPTBN1, SQSTM1, SRA1, SRC, SREBF1, SREBF2, SREK1, SRF, SRPK1, SRPK2, SRRM1, SRRM2, SRRM3, SRRT, SRSF1, SRSF10, SRSF11, SRSF2, SRSF4, SRSF6, SRSF9, SRXN1, SSB, SSBP3, SSBP4, SSH1, SSRP1, SSTR2, SSX2, STAP2, STARD10, STARD3, STAT1, STAT2, STAT3, STAT5A, STAT5B, STAT6, STC2, STIM1, STING1, STIP1, STK10, STK16, STK17A, STK24, STK25, STK26, STK3, STK33, STK36, STK38, STK38L, STK39, STK4, STK40, STMN1, STON1, STRADA, STRAP, STUB1, STX1A, STYK1, SUB1, SUDS3, SUFU, SUGP2, SUGT1, SULT4A1, SUMO1, SUMO3, SUMO4, SUN2, SUPT5H, SUPT6H, SYK, SYN1, SYN3, SYNCRIP, SYNJ2, SYT6, SYTL1, TAB1, TACC1, TACC3, TACSTD2, TAF10, TAF5L, TAGLN, TAGLN2, TAL1, TAL2, TANC1, TAOK1, TAOK3, TARDBP, TAX1BP1, TBC1D1, TBC1D10B, TBC1D22A, TBC1D4, TBCB, TBCE, TBK1, TBL1XR1, TBX20, TCEAL6, TCF3, TCF4, TCF7L2, TCOF1, TDP1, TDP2, TDRD1, TEAD1, TELO2, TERF1, TERF2, TERF2IP, TERT, TESK1, TESK2, TEX14, TFAM, TFAP2A, TFCP2, TFE3, TFG, TFPI, TFRC, TGFB1I1, TGFBR1, TGFBR2, TGM2, TH, THOC1, THOC5, THRA, THRAP3, THRB, TIA1, TICAM2, TIMM23, TIPIN, TIRAP, TK1, TLE1, TLK1, TLK2, TLN1, TLR4, TMOD1, TNF, TNIK, TNK2, TNKS, TNNI3, TNNI3K, TNS3, TOB1, TOB2, TOP1, TOPBP1, TOPORS, TOX, TP53BP1, TP53RK, TP63, TP73, TPD52, TPH2, TPPP, TPR, TPT1, TPX2, TRAF2, TRAF4, TRAT1, TRIB3, TRIM14, TRIM16, TRIM21, TRIM26, TRIM28, TRIM29, TRIM36, TRIO, TRIOBP, TRIP10, TRIP4, TRIP6, TRNAU1AP, TRPC3, TRPC6, TRPM4, TRPM7, TRPM8, TRPV1, TRPV4, TRPV5, TRPV6, TSC2, TSC22D3, TSC22D4, TSLIG2, TSN, TSNAX, TSPY1, TSPYL2, TSR1, TSSK2, TSSK4, TTBK1, TTC3, TTF2, TTK, TTN, TUBA1C, TUBB3, TUBG1, TUFM, TULP3, TULP4, TUT1, TUT4, TWIST1, TXN, TYK2, TYMS, TYR, TYRO3, TYROBP, U2AF1, UBB, UBE2A, UBE2B, UBE2I, UBE2L3, UBE2N, UBE2O, UBE2R2, UBE2V1, UBE2V2, UBL4B, UBR4, UBR5, UBTD2, UBTF, UBXN1, UGT1A7, UGT2B7, UHMK1, UHRF1, UIMC1, ULK1, ULK3, UNG, UPF1, UPK3A, URI1, USF1, USP10, USP15, USP28, USP34, UTP18, UTRN, VASP, VAV1, VAV2, VCL, VCP, VDAC1, VDR, VIL1, VIM, VIPAS39, VPS39, VPS72, VRK1, VRK2, VRK3, VTN, WASF1, WASF2, WDR45B, WDR77, WEE1, WIPF1, WNK1, WNK4, WRN, WT1, WWC1, WWOX, WWP1, XIAP, XPA, XPO1, XPR1, XRCC1, XRCC4, XRCC5, XRCC6, YAP1, YBX1, YES1, YWHAB, YWHAE, YWHAG, YWHAH, YWHAQ, YWHAZ, YY1, ZAP70, ZBED1, ZBTB16, ZBTB18, ZBTB2, ZBTB4, ZC3H11A, ZC3H18, ZC3H4, ZC3HC1, ZCCHC10, ZCCHC2, ZCRB1, ZDHHC11, ZEB2, ZFP36, ZFP36L1, ZHX1, ZIC4, ZIM2, ZMAT2, ZMYM2, ZMYM3, ZNF148, ZNF160, ZNF184, ZNF213, ZNF221, ZNF223, ZNF248, ZNF277, ZNF280D, ZNF319, ZNF32, ZNF345, ZNF346, ZNF385A, ZNF396, ZNF397, ZNF410, ZNF414, ZNF420, ZNF471, ZNF485, ZNF496, ZNF502, ZNF519, ZNF565, ZNF597, ZNF606, ZNF609, ZNF626, ZNF655, ZNF692, ZNF746, ZNF765, ZNF768, ZNF784, ZNF81, ZNHIT1, ZRANB2, ZSCAN18, ZSCAN5A, ZW10, ZYX

Column: oncotarget-05-3697-s004.xlsx-PPIN_hubs-Drugsensitivity_Gene_symbol
Genes (137): ACP1, AKT2, ALK, ANXA1, ANXA2, APC, APOE, ARF6, ARHGEF6, ARID1A, ARNT, BAX, BCL2L1, BEX3, BID, BRAF, BRCA1, BRCA2, CALM1, CCND1, CCND3, CD44, CDH1, CDK4, CDK6, CDK7, CDKN2A, CDKN2C, CKS1B, CLIP4, CTNNA1, CTNNB1, CXCR4, CYFIP2, DOCK1, E2F6, EGFR, EGR1, ELANE, ERBB2, EXOSC9, EZH2, FBXW7, FGFR2, FGFR3, FTH1, GADD45G, GEMIN4, GNAS, HLTF, HNRNPD, HRAS, ITGB1, ITGB3, JAK2, KDM6A, KDR, KRAS, KRT17, KRT8, LDHA, LMO2, LYST, MAP3K1, MAPK1, MCL1, MDM2, MEF2C, MET, MLH1, MLLT3, MSH2, MST1R, MYC, MYCN, NCOA2, NF2, NOP56, NOTCH1, NPHP1, NRAS, ORC2, PAFAH1B2, PARP1, PBRM1, PDGFRA, PIK3CA, PIK3R1, PIK3R3, PIM1, PRKAR1A, PTEN, PTK2B, PTPN12, PTPN13, RAC2, RB1, RCOR1, RET, RPL10A, RPS6KA1, RPS8, RUNX1, S100B, SAP30, SART1, SCHIP1, SLC25A5, SMAD3, SMAD4, SMARCA4, SMARCB1, SNRNP200, SOCS1, SP3, SPEN, SPRY2, SUPT3H, TAF1, TAF5, TBPL1, TEC, THAP1, TJP1, TOP2A, TP53, TRIM24, TSC1, UCHL1, UPF2, UPF3B, USP12, VAMP3, VAV3, VHL, WAS, ZMYND11

Column: oncotarget-05-3697-s004.xlsx-PPIN_nonhubs-Drugsensitivity_Gene_symbol
Genes (244): ABCB1, ACAP1, ADCY1, ADGRE2, ADIPOR2, ADK, AGPAT2, AGTPBP1, AIRIM, AKR1C3, AKT3, AMOTL2, ANP32B, ANXA4, AP1S2, ARAP3, ARHGAP29, ARHGEF10, ARID5B, ART3, BAMBI, BBS10, BCL2A1, BCL9, BEND5, BEST1, BIN2, BIN3, BLVRB, BMAL2, BMP1, BMP2K, CACNG2, CAMK4, CAVIN1, CCNB1IP1, CCND2, CCNT2, CCR6, CD63, CDC40, CEP290, CHMP3, CLDN3, CNTLN, COL5A1, COL5A2, CORO1A, CRIM1, CST4, CXADR, CXCR1, CYB5B, DAAM2, DEF6, DNAJC6, DONSON, DPYSL4, DRG2, DSC2, DSCC1, DSE, DSTN, DUSP22, DUSP26, DUSP3, DUSP6, E2F5, EBNA1BP2, EPB41L4B, EPCAM, ETFB, FABP1, FAM171A1, FAM184A, FBXL4, FBXO42, FBXW4, FKBP9, FLCN, FLI1, FLT3, GABRA2, GALNT2, GALR2, GHITM, GJA8, GMFG, GNA15, GPC3, GPD1, GPR45, GRP, GSTO1, H2AJ, HAGH, HERC1, HEXB, HK2, HMGN5, HNMT, HOXA1, HOXD13, HSD17B11, HTRA1, ICAM2, ICAM3, IER2, IFNAR2, IFT25, IGFBP7, IL13RA1, IL1R1, INF2, ITGB6, ITM2B, JARID2, KANK2, KATNBL1, KCNF1, KCNH7, KDM5C, KIF14, KIF21B, KLRK1, LAG3, LAMB2, LAMC1, LAPTM4A, LARGE1, LBR, LOXL2, LPA, LTA4H, MAML2, MAP7, MAPRE2, MARK1, MEX3C, MIS18A, MLC1, MRPS31, MRTFB, MTMR4, MXRA5, MYCL, MYH1, MYOF, NANOG, NCKAP1L, NDFIP1, NDUFA10, NDUFC2, NF1, NOC3L, NQO1, NR6A1, NSD2, NUP58, OAT, PCSK5, PDLIM1, PEPD, PHLDA1, PKP3, PLAAT3, PLAGL2, PLS1, PLXNB2, POLG2, POLR3B, POU2AF1, PPAT, PPP4R2, PRRG2, PXMP4, RAB17, RAD52, RALGAPA1, RASSF9, RER1, RHOH, RIMBP2, RNF113A, RPS27L, RSBN1, RUFY3, S100A2, S100A6, S100PBP, SCUBE2, SEC14L4, SERPINH1, SETD2, SIGLEC5, SIK2, SLC11A2, SLC30A9, SMO, SNRK, SNX10, SNX3, SOX4, SP140, SPAG1, SPAG5, SPC25, ST3GAL4, SUCLG2, TBXA2R, TDRD7, TET2, TIMELESS, TIMM9, TIMP1, TIMP3, TINAGL1, TLR1, TLR5, TMBIM1, TMT1A, TNFSF10, TOR1AIP1, TPGS2, TRIB2, TSPAN15, TTLL7, TUFT1, TXNRD1, TYRP1, UCP2, WDR7, WWTR1, ZBTB44, ZC3H7A, ZCCHC8, ZMAT3, ZNF146, ZNF202, ZNF33B, ZNF467, ZNF506, ZNF671, ZNHIT6

Column: oncotarget-05-3697-s004.xlsx-3DPPIN_hubs-Drugsensitivity_Gene_symbol
Genes (58): ACAP1, APC, ARHGEF6, ARNT, BAX, BCL2A1, BCL2L1, BID, BRAF, BRCA1, CCND1, CCND2, CCND3, CDH1, CDK4, CDK6, CTNNB1, DOCK1, EGFR, ELANE, ERBB2, EXOSC9, FGFR2, FGFR3, HNRNPD, HRAS, IL1R1, ITGB1, ITGB3, JAK2, JUN, KDR, KRAS, MAP3K1, MAPK1, MCL1, MET, NCOA2, NOTCH1, NRAS, PDGFRA, PIK3R1, PIK3R3, PRKAR1A, PTK2B, PTPN12, RB1, RET, RPS6KA1, SMAD3, SMAD4, SOCS1, STK11, TEC, TIMP1, TNFSF10, TP53, VAV3

Column: oncotarget-05-3697-s004.xlsx-3DPPI_nonhubs-Drugsensitivity_Gene_symbol
Genes (75): AKT2, AKT3, ALK, ARF6, BIN3, BMAL2, BRCA2, CAMK4, CCNT2, CD63, CDK7, CDKN2C, CHMP3, CKS1B, COL5A1, CXCR4, CYFIP2, DPYSL4, DSTN, E2F5, E2F6, EGR1, ETFB, FBXW7, FTH1, GSTO1, HEXB, HOXD13, ICAM3, IFNAR2, ITGB6, KLRK1, KRT17, KRT8, LMO2, LPA, MAPRE2, MARK1, MDM2, MLH1, MSH2, MST1R, MYC, MYCN, NANOG, NF2, NPHP1, PAFAH1B2, PARP1, PBRM1, PIK3CA, POU2AF1, PTPN13, RAB17, RAC2, RCOR1, RHOH, RUNX1, S100A6, S100B, SMARCA4, SPC25, TAF1, TIMM9, TIMP3, TJP1, TLR5, TRIB2, UCHL1, UPF2, UPF3B, VAMP3, VHL, WAS, ZNF202

Column: oncotarget-05-3697-s004.xlsx-Drug_Sensitivity_data-gene
Genes (60): AKT2, ALK, AMER1, APC, BRAF, BRCA1, BRCA2, CCND1, CCND2, CCND3, CDH1, CDK4, CDK6, CDKN2A, CDKN2C, CTNNB1, EGFR, ERBB2, EZH2, FBXW7, FGFR2, FGFR3, FLCN, FLT3, GNAS, HRAS, JAK2, KDM5C, KDM6A, KDR, KRAS, MDM2, MET, MLH1, MLLT3, MSH2, MYC, MYCL, MYCN, NF1, NF2, NOTCH1, NRAS, PDGFRA, PIK3CA, PIK3R1, PTEN, RB1, RUNX1, SETD2, SMAD4, SMARCA4, SMARCB1, SMO, SOCS1, STK11, TET2, TP53, TSC1, VHL

Column: oncotarget-05-3697-s004.xlsx-Drug_Sensitivity_List-Gene
Genes (372): ABCB1, ACAP1, ACP1, ADCY1, ADGRE2, ADIPOR2, ADK, AGPAT2, AGTPBP1, AKR1C3, AKT3, ALDH3B2, AMOTL2, ANO10, ANP32B, ANXA1, ANXA2, ANXA4, AP1S2, APOE, ARAP3, ARF6, ARHGAP29, ARHGEF10, ARHGEF6, ARID1A, ARID5B, ART3, BAMBI, BAX, BBS10, BCL2A1, BCL2L1, BEST1, BEX3, BHMT2, BID, BIN2, BIN3, BLVRB, BMAL2, BMP1, BMP2K, C2CD5, CACNG2, CALM1, CALML4, CAMK4, CAVIN1, CCNB1IP1, CCNT2, CCR6, CD44, CD63, CDC40, CDK6, CDK7, CDKN2A, CEP290, CKS1B, CLDN3, CLIP4, COL5A1, COL5A2, CORO1A, CRIM1, CST4, CTNNA1, CTNNB1, CXADR, CXCR4, CYB5B, CYFIP2, DAAM2, DEF6, DENND3, DNAJC6, DOCK1, DONSON, DOP1A, DPYSL4, DRG2, DSC2, DSCC1, DSE, DSTN, DUSP22, DUSP26, DUSP3, DUSP6, E2F5, E2F6, EBNA1BP2, ECPAS, EEIG1, EGFR, EGR1, EGR3, ELANE, EPB41L4B, EPCAM, ERBB2, ETFB, EXOSC9, EZH2, FABP1, FAM117A, FBXL4, FBXO42, FBXW4, FKBP9, FLI1, FTH1, GABRA2, GADD45G, GALNT2, GALR2, GEMIN4, GGT5, GHITM, GJA8, GMFG, GNA15, GPD1, GPER1, GPR45, GPRC5A, GRP, GSTO1, H2AJ, H6PD, HAGH, HERC1, HEXB, HK2, HKDC1, HLTF, HMGN5, HNMT, HNRNPD, HOXA1, HOXD13, HSD17B11, HTRA1, ICAM2, ICAM3, IER2, IFNAR2, IGFBP7, IL13RA1, IL1R1, ITGB1, ITGB3, ITGB6, ITM2B, JARID2, JUN, KANK2, KCNF1, KCNH7, KIF14, KIF21B, KLRK1, KRT17, KRT8, LAG3, LAMB2, LAMC1, LAPTM4A, LARGE1, LBR, LCMT2, LDHA, LGTN, LIAS, LMO2, LOXL2, LPA, LTA4H, LY75, LYST, MAP3K1, MAP7, MAPK1, MAPRE2, MARK1, MCL1, MEF2C, MEX3C, MGAT4A, MLC1, MMP28, MRPS31, MRTFB, MST1R, MTMR4, MXRA5, MYC, MYH1, MYOF, NANOG, NCKAP1L, NCOA2, NDFIP1, NDUFA10, NDUFC2, NIPAL3, NOC3L, NOP56, NPHP1, NQO1, NR6A1, NRN1, NSD2, NUP58, OAT, OLFML2A, OR10H2, OR6A2, ORC2, PAFAH1B2, PARP1, PBRM1, PCSK5, PCYOX1, PDLIM1, PEPD, PERP, PGAP3, PHLDA1, PIK3R3, PIM1, PKP3, PLAAT3, PLAGL2, PLS1, PLXNB2, POLG2, POLR3B, POU2AF1, PPAT, PPP1R16B, PPP4R2, PRKAR1A, PRRG2, PTK2B, PTPN12, PTPN13, PXMP4, RAB17, RAC2, RAD52, RALGAPA1, RASSF9, RB1, RCOR1, RER1, RET, RFTN1, RHOH, RIMBP2, RNASEH2B, RNF113A, RPL10A, RPS27L, RPS6KA1, RPS8, RSBN1, RUFY3, S100A2, S100A6, S100B, S100PBP, SAP30, SART1, SCHIP1, SCUBE2, SEC14L4, SELENOW, SERPINH1, SH3TC2, SIGLEC5, SIK2, SLC11A2, SLC20A2, SLC25A37, SLC25A5, SLC2A8, SLC30A9, SLC52A1, SMAD3, SNRK, SNRNP200, SNX10, SNX3, SOX4, SP140, SP3, SPAG1, SPAG5, SPATA7, SPC25, SPEN, SPRY2, ST3GAL4, ST3GAL6, SUCLG2, SULT1A1, SULT1A2, SUPT3H, TAF1, TAF5, TBC1D31, TBCC, TBPL1, TBXA2R, TDRD7, TEC, THAP1, TIMELESS, TIMM9, TIMP1, TIMP3, TINAGL1, TJP1, TLR1, TLR5, TMBIM1, TMEM140, TMT1A, TNFSF10, TOP2A, TOR1AIP1, TRIB2, TRIM24, TSPAN15, TTLL7, TUFT1, TXNRD1, TYRP1, UCHL1, UCP2, UGT1A6, UPF2, UPF3B, USP12, VAMP3, VAV3, VPS13B, WAS, WDR7, WWTR1, YBX2, YPEL1, ZBTB44, ZC3H7A, ZCCHC8, ZFP69B, ZMAT3, ZMYND11, ZNF124, ZNF14, ZNF146, ZNF202, ZNF22, ZNF33B, ZNF43, ZNF467, ZNF506, ZNF589, ZNF671, ZNF695

Column: oncotarget-05-3697-s004.xlsx-458_Drug_Sensitivity_Genes-Gene_Symbol
Genes (451): ABCB1, ACAP1, ACP1, ADCY1, ADGRE2, ADIPOR2, ADK, AGPAT2, AGTPBP1, AIRIM, AKR1C3, AKT2, AKT3, ALDH3B2, ALK, AMER1, AMOTL2, ANO10, ANP32B, ANXA1, ANXA2, ANXA4, AP1S2, APC, APOE, ARAP3, ARF6, ARHGAP29, ARHGEF10, ARHGEF6, ARID1A, ARID5B, ARNT, ART3, BAMBI, BAX, BBS10, BCL2A1, BCL2L1, BCL9, BEND5, BEST1, BEX3, BHMT2, BID, BIN2, BIN3, BLVRB, BMAL2, BMP1, BMP2K, BRAF, BRCA1, BRCA2, C2CD5, CACNG2, CALM1, CALML4, CAMK4, CAVIN1, CCNB1IP1, CCND1, CCND2, CCND3, CCNT2, CCR6, CD44, CD63, CDC40, CDH1, CDK4, CDK6, CDK7, CDKN2A, CDKN2C, CEP290, CHMP3, CKS1B, CLDN3, CLIP4, CNTLN, COL5A1, COL5A2, CORO1A, CRIM1, CST4, CTNNA1, CTNNB1, CXADR, CXCR1, CXCR4, CYB5B, CYFIP2, DAAM2, DEF6, DENND3, DNAJC6, DOCK1, DONSON, DOP1A, DPYSL4, DRG2, DSC2, DSCC1, DSE, DSTN, DUSP22, DUSP26, DUSP3, DUSP6, E2F5, E2F6, EBNA1BP2, ECPAS, EEIG1, EGFR, EGR1, EGR3, ELANE, EOGT, EOLA2, EPB41L4B, EPCAM, ERBB2, ETFB, EXOSC9, EZH2, FABP1, FAM117A, FAM171A1, FAM184A, FAM216A, FBXL4, FBXO42, FBXW4, FBXW7, FGFR2, FGFR3, FKBP9, FLCN, FLI1, FLT3, FTH1, GABRA2, GADD45G, GALNT2, GALR2, GEMIN4, GGT5, GHITM, GJA8, GMFG, GNA15, GNAS, GPC3, GPD1, GPER1, GPR45, GPRC5A, GRP, GSTO1, H2AJ, H6PD, HAGH, HERC1, HEXB, HK2, HKDC1, HLTF, HMGN5, HNMT, HNRNPD, HOXA1, HOXD13, HRAS, HSD17B11, HTRA1, ICAM2, ICAM3, IER2, IFNAR2, IFT25, IGFBP7, IL13RA1, IL1R1, INF2, ITGB1, ITGB3, ITGB6, ITM2B, JAK2, JARID2, JUN, KANK2, KATNBL1, KCNF1, KCNH7, KDM5C, KDM6A, KDR, KIF14, KIF21B, KLRK1, KRAS, KRT17, KRT8, LAG3, LAMB2, LAMC1, LAPTM4A, LARGE1, LBR, LCMT2, LDHA, LGTN, LIAS, LMO2, LOXL2, LPA, LTA4H, LY75, LYST, MAML2, MAP3K1, MAP7, MAPK1, MAPRE2, MARK1, MCL1, MDM2, MEF2C, MET, MEX3C, MGAT4A, MIS18A, MLC1, MLH1, MLLT3, MMP28, MRPS31, MRTFB, MSH2, MST1R, MTMR4, MXRA5, MYC, MYCL, MYCN, MYH1, MYOF, NANOG, NCKAP1L, NCOA2, NDFIP1, NDUFA10, NDUFC2, NF1, NF2, NIPAL3, NOC3L, NOP56, NOTCH1, NPHP1, NQO1, NR6A1, NRAS, NRN1, NSD2, NUP58, OAT, OLFML2A, OR10H2, OR6A2, ORC2, PAFAH1B2, PARP1, PBRM1, PCSK5, PCYOX1, PDGFRA, PDLIM1, PEPD, PERP, PGAP3, PHLDA1, PIK3CA, PIK3R1, PIK3R3, PIM1, PKP3, PLAAT3, PLAGL2, PLEKHS1, PLS1, PLXNB2, POLG2, POLR3B, POU2AF1, PPAT, PPP1R16B, PPP4R2, PRKAR1A, PRRG2, PTEN, PTK2B, PTPN12, PTPN13, PXMP4, RAB17, RAC2, RAD52, RALGAPA1, RASSF9, RB1, RCOR1, RER1, RET, RFTN1, RHOH, RIMBP2, RNASEH2B, RNF113A, RPL10A, RPS27L, RPS6KA1, RPS8, RSBN1, RTF2, RUFY3, RUNX1, S100A2, S100A6, S100B, S100PBP, SAP30, SART1, SCHIP1, SCUBE2, SEC14L4, SELENOW, SERPINH1, SETD2, SH3TC2, SIGLEC5, SIK2, SLC11A2, SLC20A2, SLC25A37, SLC25A5, SLC2A8, SLC30A9, SLC52A1, SMAD3, SMAD4, SMARCA4, SMARCB1, SMO, SNRK, SNRNP200, SNX10, SNX3, SOCS1, SOX4, SP140, SP3, SPAG1, SPAG5, SPATA7, SPC25, SPEN, SPRY2, ST3GAL4, ST3GAL6, STK11, SUCLG2, SUGCT, SULT1A1, SULT1A2, SUPT3H, TAF1, TAF5, TBC1D31, TBCC, TBPL1, TBXA2R, TDRD7, TEC, TET2, THAP1, TIMELESS, TIMM9, TIMP1, TIMP3, TINAGL1, TJP1, TLR1, TLR5, TMBIM1, TMEM140, TMEM248, TMSB15A, TMT1A, TNFSF10, TOP2A, TOR1AIP1, TP53, TPGS2, TRIB2, TRIM24, TSC1, TSPAN15, TSTD2, TTLL7, TUFT1, TXNRD1, TYRP1, UCHL1, UCP2, UGT1A6, UPF2, UPF3B, USP12, VAMP3, VAV3, VHL, VPS13B, WAS, WDR7, WWTR1, YBX2, YPEL1, ZBTB44, ZC3H7A, ZCCHC24, ZCCHC8, ZFP69B, ZMAT3, ZMYND11, ZNF124, ZNF14, ZNF146, ZNF202, ZNF22, ZNF33B, ZNF43, ZNF467, ZNF506, ZNF589, ZNF671, ZNF695, ZNHIT6
